Paper: PMC7533364
Gene lists read by software from the paper's tables and supplementary files (Rummagene). Names were converted to human gene symbols, whatever the organism studied; row order is not kept.

Column: main.nxml--Atom
Caption: suggest the presence of –OH (H-21). In 13C NMR spectrum of compound 3 (see **Table 2**)  Calculated and experimental 13C NMR chemical shifts (δ/ppm) of compound 3 in DMSO-d6 solvent at 25 °CC1C2C3C4C5C6C7C8C11
Genes (6): C2, C3, C4A, C5, C6, C7
